Paper: PMC11199618
Source: Rummagene, which extracts columns of genes from supplementary tables. Genes are given as human symbols even where the study used another organism, and not in the table's order.

Column: 41598_2024_65094_MOESM2_ESM.xlsx-Table_S1-Unnamed_1
Genes (212): ABT1, ACIN1, ACTB, ADRB2, AK2, APOBEC3G, ATAD3A, ATF3, ATM, BAG3, BANP, BBS10, BCKDHA, BCKDHB, BCL11B, BCL3, BCOR, BDH1, BRCA2, BRMS1, CACYBP, CAD, CAV1, CBFA2T3, CCT3, CCT5, CCT7, CDKN1A, CEP57, CEP70, CLIP1, CNTLN, CPAP, CPSF1, CPT1A, CSE1L, CTTNBP2NL, CYLD, DBT, DDIT3, DDX1, DDX19A, DDX41, DIAPH3, DLAT, DLD, DLST, DNAJB6, DNAJB8, DOCK5, DYNC1H1, DYNLL1, DYSF, EEA1, EGF, ELAVL1, ERBB2, ERBB3, ERBB4, ETV6, FAT1, FBP1, FBXO11, FNTA, FNTB, FOXL1, FOXR1, FYN, GANAB, GBF1, GEMIN5, GLOD5, GRK5, GTF3C5, H2BC14, H2BC5, H3C1, H4C16, H4C9, HES1, HSP90AB1, HSP90B1, HSPA1L, HSPA2, HSPA5, HSPA6, IFRD2, IGF1R, IPO7, IQCB1, ITCH, JDP2, KCNAB3, KDM1A, KDM5C, KGD4, KHDRBS1, KMT5A, KPNA1, LCOR, LPIN3, LPXN, LRRK2, MAP7D3, MCM2, MCM7, MED10, MED19, MED9, MEF2B, MFN2, MLF1, MLF2, MMS19, MSH2, MYH10, NACAD, NASP, NAV2, NEK3, NLRP3, NR0B2, NR1H4, NR4A1, NTRK1, NUDCD3, NUP50, NXF1, OGDH, PBRM1, PCNA, PDHA1, PDHB, PDHX, PELO, PFKL, PFKP, PGK1, PIK3CA, PKM, PKN1, PKN3, PLAA, PML, POLA2, POLDIP2, POLR1B, PPP1CC, PRDX4, PRKCA, PSMC5, PSMD1, PSMD2, PTOV1, PUF60, RANBP9, RASSF2, RELA, RELB, RIGI, RIPOR2, RPL36A, RPS6, RUNX2, SAV1, SEC16A, SF3A1, SHMT2, SIRT4, SLC25A10, SLMAP, SLX1A, SLX1B, SMARCC1, SRRM2, STIP1, SYK, TBC1D16, TCP1, TIMM50, TMEM161A, TRIM27, TUBA1A, TUBA1B, TUBA8, TUBB2A, TUBB2B, TUBB4A, TUBB4B, TULP2, UBC, UBD, UBE2D1, UBE2D3, UBE2E1, UBE2H, UBL7, USP47, USP7, USP9X, UTP15, UTP4, VKORC1, XPO1, XPOT, XRCC5, YWHAZ, ZBTB16, ZMYM1, ZMYM3, ZNF205, ZNF518A

Column: 41598_2024_65094_MOESM2_ESM.xlsx-Table_S2-Table_S2_HDAC6_interacting_protein_binding_sites_with_their_references
Genes (36): BIRC5, CCDC141, CDC20, CFTR, CTTN, CYLD, DNMBP, EGFR, EP300, EP400, G3BP1, GRK2, HDAC9, HIF1A, HSPA4, HSPA8, HTT, ISG15, KAT5, MAP3K5, MAPK1, MAPK3, MAPT, MIF, MIIP, PPP1CA, PRKCZ, PRKN, PROM1, SOD1, SQSTM1, TARDBP, TAT, TUBB, UBD, XRCC6

Column: 41598_2024_65094_MOESM2_ESM.xlsx-Table_S3-Table_S3_HDAC6-protein_interactions_identified_through_HDAC6_inhibition; 41598_2024_65094_MOESM2_ESM.xlsx-Table_S3-Unnamed_1
Genes (114): AKT1, ANK3, APOE, BAX, BBC3, BCL2, BDNF, BECN1, CASP1, CASP3, CCL2, CD274, CDKN1A, CHAT, CHEK1, CNOT6, COX6C, CREB1, CSF1R, CSF2RA, CX3CR1, CXCL10, CXCL8, CYBA, CYBB, CYCS, DLG4, DNAJA1, DPYSL2, DRD2, EGFR, FERMT3, FGF21, FOS, FUS, GAP43, GLI1, GLI2, GPR34, GRIA1, GRIA2, GSK3B, H2BC21, HDAC1, HDAC2, HDAC3, HIF1A, HSPA1A, HSPA8, HSPH1, ICAM1, IFNG, IL10, IL17A, IL1B, IL4, IL6, JUN, KIF5C, KLB, LAMP1, LRBA, MAF, MAP1LC3B, MAPK14, MAPK8, MAPK8IP3, MAPT, MDH1, MED12L, MEF2A, MGMT, MIF, MKI67, MSH2, MSH6, MYC, NCF1, NDUFV1, NFE2L2, NFKBIA, NLRP3, NTRK1, OCLN, PECAM1, PHF1, PRKN, PTCH1, PTCH2, PTEN, PTGES3, RELA, RNF14, SALL1, SGK1, SGK3, SLCO2B1, SMAD7, SMN2, SNCA, SQSTM1, TARDBP, TGFBR1, TH, TLR7, TMEM119, TNF, TOP2A, TP53, TTR, UBE2O, USO1, VCAM1, XIAP
